Gene lists read by software from the paper's tables and supplementary files (Rummagene). Names were converted to human gene symbols, whatever the organism studied; row order is not kept.

Genes (111): MTCH2, TNFRSF14, OPTN, ZBTB17, RNF213, ULBP1, AHRR, HDAC5, ZNF365, IKZF1, HFE, HLA-DQA1, MACO1, TMEM50A, NCAN, B3GALT4, PKP1, MAPT, DNAJC27, SLC38A9, HLA-DQB1, FAM131C, CDK2, ATOH7, HLA-F, SDC4, NKAPL, CATSPER4, GAB2, IKZF3, GSDMB, CD34, CD69, SDAD1, KATNAL2, HROB, MTHFR, RGL1, LDAH, GZMB, ZNF544, ORMDL3, MMRN1, PHF11, BMP4, IL13, ERBB3, HLA-DRB1, PRPH, PRC1, ENTPD6, IGF2BP1, UQCC1, PBLD, GCDH, RGS14, ANGPTL4, HLA-DPA1, ACADS, WDR36, GP1BA, HLA-DRA, DOCK7, AP3S2, HLA-A, MAN2A2, RAD50, RHBDD1, IL33R, MRC1, POU5F1, MYPN, PRDX5, HLA-C, TAB1, PLA2G7, HLA-G, GSDMA, CIAO3, CFI, TNFRSF19, IKZF4, ZNF224, APOM, MOBP, RAP1A, LCE3D, RPUSD4, CD36, FUT2, ADARB1, HLA-B, RPS6KA4, CFAP43, HLA-DQA2, ERAP1, ABO, ZNF230, CPVL, CARD9, SOCS5, IRF5, UTP20, ANKRD33, CLCN6, CHLSN, TSC1, TGM5, BTNL2, GOSR2, ANXA13
Column: pgen.1002707.s001.xls-SupplementaryTableS12-Unnamed_17

Genes (139): TASOR, RPS26, TDRD9, MAPT, KLHL36, EID1, PXK, RNF213, ADD3, ERAP1, HLA-DRB5, RGS14, IKZF1, SPPL3, MMRN1, PIGP, RPUSD4, TRIM47, EEF1AKMT3, RAET1L, TMUB2, S100A7, PPIL6, IKZF3, ANXA13, RHCE, STK33, C4A, SETD6, FTSJ3, PHF11, CCNE1, DDX42, HLA-DOB, C1QTNF4, ZC2HC1C, TBC1D7, HLA-DQB1, CRIPT, PXDNL, GSTT2, WARS2, ULBP1, MMAB, TRMO, C9orf72, UBE2Z, MRPS18C, CLCNKA, ENKD1, DDT, SYPL2, SLC2A8, FADS3, IL33R, HSD17B13, ADAMTSL3, CEP250, UNC45A, CHL1, LCE3C, TSPAN10, PBLD, WDR41, HLA-DRA, IL13, ADCY4, ABO, GOSR2, RMI2, CD40, CCDC88B, NAPRT, ZNF544, HLA-C, IRF7, PRSS16, GZMB, ZGPAT, TSLP, ASB16, ZNF284, CPVL, OPTN, B3GNT8, F7, MARCHF2, IL18R1, ZSCAN31, TCF19, GCDH, MOBP, ZSCAN29, GSTO2, PRPH, LDAH, OXER1, LY6G5C, NHERF2, PTBP2, FNDC1, ATP5MC2, MRC1, INPP5E, NBPF3, MTHFR, PKP1, DXO, GSTT1, EXOC3, PSCA, ABHD12, ACADS, COMP, SEPTIN4, HAPLN4, SULT2A1, UTP20, IRF5, GNAI3, MED24, HFE, WNT6, PADI4, FADS2, CRHR1, POFUT2, BMP4, HLA-DPA1, SOCS5, CABYR, ATP5MC1, NCAPD2, SYS1, NAAA, PLEKHG5, LCE3B, RHD, MICA
Column: pgen.1002707.s001.xls-SupplementaryTableS13-Unnamed_4

Genes (121): HLA-B, RNF213, PRPH, CD40, WDR36, SOCS5, LDAH, MYPN, RGS14, TGM5, TASOR, IKZF3, HLA-DPA1, TAS1R1, ZNF230, TRIM47, HLA-F, ENTPD6, ZBTB17, ANGPTL4, MAP3K3, FNDC1, HLA-DQA1, SDC4, RAD50, BTNL2, LCE3D, CCNE1, SLC9A4, SHC4, NAPRT, HLA-DRB1, CARD9, GZMB, PSCA, RPUSD4, TNXB, IL13, NDRG4, IKZF4, CLCN6, HLA-DRA, CRTC1, MRC1, MYRF, TMEM258, FADS1, CD69, B3GALT4, DMAC2, NCAN, S100A5, PBLD, WNT10A, AHRR, AP3S2, PADI4, UQCC1, GSDMA, TMED10, HROB, ANXA13, MC1R, MACO1, MOBP, NTHL1, HLA-A, PRDX5, TRIM65, GSDMB, HLA-C, CPVL, C2, TMEM50A, ZNF544, PXK, ABO, GOSR2, HLA-DQA2, IKZF1, ERBB3, GCDH, KLHL36, ERAP1, RPS6KA4, ORMDL3, OSBPL1A, ZNF224, ULBP1, SDAD1, KATNAL2, SULT2A1, NFATC4, FADS2, UTP20, PTBP2, PRC1, ACADS, ADARB1, TSBP1, PHF11, HLA-G, IRF5, IL33R, POU5F1, CFAP43, ATOH7, MAPT, HLA-DQB1, NKAPL, VAMP1, IGF2BP1, HDAC5, CDK2, MMRN1, MTCH2, OPTN, BMP4, OXER1, PKP1, ALPL
Column: pgen.1002707.s001.xls-SupplementaryTableS13-Unnamed_17

Genes (127): SLC7A9, RAET1L, SBNO1, MRPS18C, NLRP2, GSTT1, SLCO1A2, TMUB2, RNF213, IKZF3, HFE, GOSR2, CCDC88B, NBPF3, CTH, KNG1, PXDNL, IRF7, TAGLN, CHRNA5, ABHD12, PSCA, FADS2, KLHL36, LPA, HSD17B13, ANKRD16, FAS, TFPI, ZNF284, EEF1AKMT3, ZSCAN29, IL33R, CEP63, PIGP, CYP24A1, ABCB9, DNMT3A, RHD, PLEKHG5, MOBP, LCE3C, LY6G5C, TTLL6, RAP1A, TDRD6, IRF5, MAPT, LDAH, HLA-DRA, SEPTIN4, SLC2A9, SUPT3H, CLCNKA, AP2B1, GSTT2, TSPAN10, C4A, WT1, SYS1, RHCE, LRRFIP2, ABO, AK8, ZNF544, ST7L, MICA, TMEM244, MRC1, SULT2A1, SHE, ZSCAN12, ADCY3, PADI4, PBLD, MED24, GZMB, CD40, ATP5MC1, CFAP43, NMUR2, CD36, LSP1, SOCS5, GNL3, NAAA, CPVL, LIG3, MMAB, HLA-DRB5, UTP20, HLA-C, PHF11, PRIM1, CRIPT, GP6, ATP5MC2, INPP5E, SLC2A8, LCE3B, TSLP, IKZF1, STAT6, GNAI3, CYP21A2, HLA-DOB, HLA-DQB1, EXOC3, MCM8, POFUT2, EID1, RMI2, RPS26, ANXA13, WARS2, UBE2Z, IL13, IL18R1, ERAP1, UNC45A, MTHFR, FAM110D, SLC25A27, PKP1, CDKN2A, NPPA, R3HDM1
Column: pgen.1002707.s001.xls-SupplementaryTableS14-Unnamed_4

Genes (114): HDAC5, TAS1R1, ENTPD6, CPVL, SLFN12L, DNMT3A, RAD50, PAFAH1B2, PRC1, TMEM50A, LCE3D, MTAP, LDAH, CD69, HLA-DQA2, AHRR, MAPT, KNG1, KLHL36, CHRNA5, HLA-DRA, SDC4, TMEM244, NMUR2, BTNL2, ALPL, CD36, HLA-DQA1, ORMDL3, ERBB3, SHC4, RNF213, SLC7A9, ERAP1, HLA-DRB5, SDAD1, MCM8, STAT6, CDK2, IKZF1, CARD9, PHF11, CATSPER4, CHRNA3, PSCA, HFE, HLA-G, ADARB1, PADI4, LPA, SBNO1, PKP1, ZNF230, CDKN2B, IRF5, WDR1, TNXB, IL6R, MOBP, SUPT3H, HLA-DPA1, HLA-A, CYP24A1, MICA, GOSR2, PLA2G7, CHRNB4, TSC1, UTP20, HROB, HLA-DRB1, ZNF544, RPS6KA4, ZNF224, GZMB, SLCO1A2, HLA-B, TGM5, PBLD, WDR36, ANXA13, LSP1, CD40, IKZF3, MRC1, MAN2A2, KATNAL2, ATOH7, GSDMA, GP6, PCSK7, SOCS5, ABO, ZBTB17, MYPN, HLA-C, FADS3, HLA-DQB1, ABCB9, AP3S2, IL13, IGF2BP1, IL33R, MACO1, PRDX5, MC1R, CFAP43, IKZF4, RAP1A, CLCN6, HLA-F, UBXN4, GSDMB, SULT2A1
Column: pgen.1002707.s001.xls-SupplementaryTableS14-Unnamed_17

Genes (115): EXOC3, NARS2, WARS2, ZNF284, RET, NBPF3, CCDC88B, MTHFR, RAET1L, CYP24A1, SLC25A26, IL13, UBE2Z, POFUT2, PBLD, PDE6G, EEF1AKMT3, PHF11, MOBP, HFE, MMRN1, TMEM244, MED24, SYS1, ANKRD16, ERAP1, KNG1, HLA-DRB5, IRF7, HSD17B13, RAP1A, ABCB9, LCE3B, ZNF544, ITIH4, ADH1C, ATP5MC2, TSLP, EID1, HLA-C, TSPAN10, PADI4, MRPS18C, LAMC2, MRC1, C4A, ABHD12, SOST, RHCE, PIGP, H2AC6, RPS26, RCCD1, HSD17B8, WLS, RHD, MAPT, LPA, SOCS5, GSTT1, CRIPT, DHRS1, TMUB2, NLRP2, PKP1, IKZF1, LIG3, SEPTIN4, MMAB, NMUR2, HLA-DRA, UBE2L3, INPP5E, IRF5, HPS5, WDR41, GOSR2, WT1, CLCNKA, CR1, RNF213, ICAM3, SLCO1A2, ANXA13, GZMB, UNC45A, LY6G5C, MICA, TDRD9, UTP20, PSCA, HLA-DOB, ABO, TRIM47, IKZF3, OVOL1, IL18R1, HLA-DQB1, H2BC5, TMEM25, TDRD6, ZSCAN29, RMI2, GSTT2, SLC2A9, SPIB, ULBP1, PXDNL, GNAI3, LDAH, CPVL, IL33R, MCM6, C9orf72, TAGLN
Column: pgen.1002707.s001.xls-SupplementaryTableS15-Unnamed_4

Genes (104): PHF11, ABO, IKZF3, ULBP1, PADI4, CR1, MOBP, IL13, GAB2, HLA-A, MYPN, PLA2G7, PRDX5, IL33R, PKP1, PCSK7, LPA, LAMC2, IRF5, CLCN6, HLA-G, SLC9A4, ORMDL3, TGM5, FARP2, SOST, HLA-C, CD69, MICA, MC1R, RNF213, PRC1, PAFAH1B2, HLA-DQA2, ZNF544, RAD50, HLA-DQB1, LCE3D, KATNAL2, HROB, HLA-DRB5, HLA-DRB1, ABCB9, YDJC, HLA-DRA, ERBB3, HLA-DPB1, ENTPD6, HLA-F, ZNF224, MRC1, PSCA, MOB3B, SLCO1A2, SDC4, SHC4, TMEM244, TMEM50A, AHRR, CPVL, ADH7, UTP20, IKZF1, MACO1, HDAC5, HLA-B, IKZF4, CDK2, ZNF230, SPIB, LDAH, PBLD, HLA-DQA1, CARD9, KNG1, AP3S2, MAPT, WLS, IGF2BP1, PHLDB1, GOSR2, MMRN1, NMUR2, WDR36, GZMB, ATOH7, GSDMA, ZBTB17, TYK2, RAP1A, ERAP1, UBE2L3, ANXA13, TRIM65, NFATC4, WDR1, ADARB1, SOCS5, CYP24A1, GSDMB, TNXB, LCT, ALPL, GP6
Column: pgen.1002707.s001.xls-SupplementaryTableS15-Unnamed_17

Genes (12): KANSL1, IER5, MR1, RPIA, STX6, MOBP, BMS1, MAPT, SLCO1A2, SLC25A38, RPSA, STH
Column: pgen.1002707.s001.xls-SupplementaryTableS16-Unnamed_4; pgen.1002707.pdf-4-Unnamed_3

Genes (6): STX6, MOBP, BMS1, MAPT, EIF2AK3, SLCO1A2
Column: pgen.1002707.s001.xls-SupplementaryTableS16-PSP_GWASb

Genes (595): GSTT1, DERL3, NCAPD2, IRAG1, ZNF571, WHRN, ARMC2, BLOC1S2, CCDC57, MICA, ZNF333, AS3MT, TAPBPL, OAS1, LPIN1, HMBOX1, AFAP1L1, LTBP4, WDR97, OSBPL2, PTPRCAP, TPM2, WDR41, SLC25A34, C1QTNF4, LRRC23, RNF14, ENDOG, SHE, ANXA11, POLE, RPS20, TBC1D2, SYS1, SLC44A3, IL33R, SLC7A9, RPS15A, LY6G5C, FXYD1, QRSL1, DLG4, CENPP, PRH1, HAPLN4, PCYOX1, OPA3, PCDHB2, TMPRSS5, MYO15A, ELP2, GPNMB, SOCS5, CLCA4, MFF, IL18R1, PLPP4, MTRR, TRMO, THG1L, ASB5, COMMD2, ARHGEF10, SLC16A9, STAP2, PPIL6, GPR107, ACP6, SPATA1, ACADS, PKD1L1, CYP2D6, INPP1, CCDC117, MTG1, ART3, PIP4P2, FAIM, TTC12, NHERF2, FDX1, IRF7, GALC, OR2L8, ZNF266, PTER, VHL, KRABD2, SAMD10, AP3S2, NAPB, ELMO3, SPON1, BTNL9, GCDH, SFTPD, TMEM179, UTP20, C17orf75, FAM110D, SMIM8, PEX6, SIGLEC16, ADD3, SNX32, MRPL52, OPTN, UNKL, CENATAC, SLCO1C1, LEFTY1, ELAC2, ITGB3BP, EPHA3, ADA2, CD72, ZSCAN31, ICE2, TTC32, RRM2B, MSLN, TUBB, CERS5, SURF1, GPR83, EFHB, FAM120B, DNAJC12, CCDC32, EID1, C8orf34, TMEM80, CABYR, FRMD6, CNTNAP4, ZNF30, TFEB, ABO, ROBO2, NDUFB1, SHPK, TPD52L2, FAM221A, SRR, ATP5MC1, TTC39C, B3GLCT, TAP2, PLA2G7, SMAD9, ZNF596, SERPINI2, SERPINB9, RPS9, NDUFS5, SEPTIN4, UPB1, CCT5, TSEN2, FTO, DPYSL4, PLAUR, MROH8, CLEC4G, CNKSR1, ADRA1A, NRG4, FECH, CD40, GMEB2, RGR, TRMT5, SEC61G, PSMB9, TTC21B, CLIC6, PHYH, EEF1G, WDR47, ODAPH, SMPD3, PRPH2, SDHA, CFD, GGCT, SMYD4, PSEN2, FPGT, CYP21A2, THEM4, GNLY, EIF2A, GNAI3, GALNT4, LIAT1, RREB1, PXMP2, ERC2, BBS12, GABRG3, OR7D2, ZNF514, PPIL3, HEATR1, ORMDL1, DHFR, CDK5RAP2, ZHX2, ST7L, UPK1A, KLKB1, PHOSPHO2, GRINA, ZNF7, CEP250, MMAB, AKR7A3, CD6, SLC2A8, KIF25, TMUB2, HES6, FLYWCH1, CIAO3, DTX3L, PIDD1, DHRS4, BDH1, AZIN1, HAX1, H6PD, LRFN5, HLA-DPA1, LRFN2, MBD4, INCENP, ZNF124, KNSTRN, SETD3, NEDD8, ODF2L, SLC7A8, SVBP, LDAH, B3GALT1, SAXO2, CENPM, ALG6, ARHGEF19, TNPO3, CISD2, DDX11, ASTN2, SLC67A2, ATP5MC2, NMRAL1, CCDC9B, VSIG8, CDKL1, SLC38A1, COLEC11, POU2F1, ENPP5, ALDH3A2, PNMA2, SNAP29, GLIPR1L2, MTHFR, N4BP2, HPCAL1, SLC25A27, ANKRD1, METTL18, SF3A1, HLA-DRA, TSPO, GCK, RPUSD4, PRIM2, MRE11, ZKSCAN7, UTP23, ASRGL1, RNF213, ARHGAP29, TOR1B, SETD9, EVI2A, TOP1MT, HMBS, RWDD2B, NUP85, UBR7, FARSB, DAND5, PPP1R1C, CADM1, SPG7, PIWIL2, SNX16, EFCC1, PDE1A, TPGS2, WFDC3, CPT1A, MCMBP, TFG, ACADM, ENO3, TIPIN, TBC1D7, OR7A5, METTL21A, ERMAP, TRIP10, BAG4, SRGAP2, MOBP, DPY19L4, DLEC1, POLR3D, PCDHA9, NAAA, DNAJC15, DNAH7, ATP8B2, RCCD1, STX19, RCVRN, BORCS7, H4C3, AMACR, GSTM5, LIPT1, MYOM2, MRPS18C, RRH, NBPF3, SERPINF2, CHRNA6, ALDH1A3, LARP6, TAS2R14, IRF5, AKR1C2, DHRS4L2, GNA15, RETREG1, ATP5MK, CENPN, HLA-DOB, TDRD9, RPS23, FGFBP3, OPRK1, ZKSCAN1, MTBP, VRK3, L3HYPDH, CD274, CDK3, FOXRED1, IFNAR2, ANKDD1A, IKZF1, VAMP1, WDR48, PIGP, DOK7, WDR49, PAXX, C1QTNF6, LONP1, SIRT6, RPS26, MON1A, MRPL21, TSGA10, ZNF471, KCNRG, DPY19L2, IPO8, CA12, ENTPD4, FBXW8, CASP6, SF3A2, KBTBD11, CD68, PEBP4, BRCA1, YBEY, LRRC2, ERAP1, DENND5B, SMC2, INSL3, DCLRE1B, NMRK1, TCFL5, OSBPL10, CENPQ, SHD, STEAP2, SDCBP2, ACSL3, CCDC88B, CD47, LY6H, POFUT2, UBE2Z, NANP, TIMM10, DNALI1, ZNF391, COL21A1, FKTN, NANOS1, TMEM259, SLC46A2, ALDH16A1, OCIAD2, OR2L2, FLCN, FCRLB, CHAF1A, IL10RB, MYH7B, CRHBP, ABHD12, CAMKK2, C19orf33, POMT1, SPMIP6, BMP4, NPHP3, PILRA, PPARG, LXN, MPP3, NT5C3A, RPL14, PPP6R2, AIFM2, INPPL1, MLIP, GPR4, RNASEL, SLC25A26, TAS2R5, CCDC127, PILRB, RGMB, INPP5E, SLC27A6, ANKRD16, EMC8, ATG10, ELN, MRPL43, CD151, NAPRT, PPIP5K1, SURF6, OGFRL1, OR2L13, TRIM69, CHURC1, GPATCH1, SLC25A24, SUCLA2, FEZ2, HCLS1, LINGO2, TAF1C, GLIS1, SLF1, C7orf25, FMO2, TNNC2, MMRN1, NINJ1, HSD17B13, MED4, ARMH4, SLC67A1, CPVL, AGMO, TNFRSF4, SAAL1, BTN3A2, PDCD2, ALDH8A1, C19orf12, HEATR3, GSTO2, ZSCAN29, ANO5, PRR4, IGFBP5, LRRC61, NDUFA7, ANXA5, SFXN1, OLA1, SLC35D4, TPM1, ZNF132, GNG8, RAB3IP, SLC29A4, RARRES1, SPAG8, TIRAP, GSTM3, POLR2J, NSUN2, NUP42, FTCD, N4BP1, HMGN1, PEX19, SLC19A3, MGMT, FBN2, SUSD1, DARS2, SPTBN5, ARL4A, CLCN7, MSH4, EXOC2, SPATC1L, ICAM3, RAP1A, SIRAL2, PGS1, KCTD21, POLR1D, BRWD1, TEK, GDPD1, CCDC171, BCAS4, TNFAIP8, PCDHA10, MED24, MED10, NUSAP1, BAG5, SPRN, SLC13A3, ITIH4, PHF11, MAPT, CMTM7, DFFB, S100A1, GDPD3, CHN1, FBXO15, CHAD, CARD8, COL4A4, PCDHB16, GUCA1B, WDR55, SLC24A4, LEMD3, LRBA, MARCHF2, GSTT2, ACOT11, BAIAP2, ZNF598, SLC15A2, TSLP, NSFL1C, SFXN4, POLDIP2, COL5A3, GNL3, PRKAR1A, EXOC3, ATXN3, CAVIN3, WLS, AKAP10, C12orf60, MPPE1, AGT, ZNF160, SLC1A7, CDH12, TMEM86B
Column: pgen.1002707.s001.xls-SupplementaryTableS18-Unnamed_4

Genes (14): MME, SAXO2, ZKSCAN1, PILRB, ENTPD4, ABCA7, PGGT1B, NLRP2, SEC61G, MAPT, H4C3, DCP2, POLI, LRRC61
Column: pgen.1002707.s001.xls-SupplementaryTableS19-Symbol

Genes (12): ANXA11, PGGT1B, SAXO2, POLI, MAPT, PILRB, SEC61G, NLRP2, YDJC, ENTPD4, UBE2L3, H4C3
Column: pgen.1002707.s001.xls-SupplementaryTableS20-Symbol

Genes (541): PSMC3, WDR33, TCFL5, GTPBP8, DPY19L4, SLC38A1, PILRB, CERS3, CTRB2, NOS1AP, KLRG1, CYP2D6, CDCA4, N4BP1, IQGAP1, ADA2, ZNF160, SLC29A4, GPC5, HTR3D, CPT1A, RGMB, MYO15A, SNX31, AKAP10, DBX2, TNPO3, CYP2D7, H4C3, COMMD2, MGRN1, GCK, EFNA1, SCGB2A2, CABCOCO1, SLCO1C1, GBP7, NEDD8, EPS8L1, RFESD, AGT, TFPI, CEP68, TLNRD1, TEPSIN, WHRN, SIRT6, CNKSR1, ANXA11, SLC35F2, KLRC3, FTSJ3, DYM, MMP11, PPP1R1C, FAM110D, WDR62, LYRM4, SDCBP2, ESCO2, SLC43A1, H2BC3, EXTL1, ZBED4, VPS13B, PCDHA9, DHRS1, MME, CD6, RAB3IL1, HLA-DRB5, SPON1, KIF25, GLIS1, HPCAL1, FNDC1, CDKL1, PNMA2, HLA-DQB1, SCGB1C1, ASB16, MAPT, ERN1, ME1, SPRR2F, CASP7, SOD3, TRIM63, C22orf15, WBP2NL, CHRNA2, MYOM2, LEMD3, HEATR3, PTPN22, ZNF774, GAA, OOSP2, PRKAR1A, EXOC3, GNA15, CENPM, VIP, C3orf52, B3GLCT, TAP2, TMEM25, GTF2A1L, KBTBD11, ZNF544, ZNF354C, STON1, KCNK10, SYNGR1, TP53I11, ADAM15, NSL1, RPL14, RINL, PCDHA10, VSX1, POU5F1, MTRR, KRI1, ETFA, NPY2R, LAMC2, HAND2, AMH, COMP, MAT1A, GGCT, RREB1, ZNF17, ZNF284, ZNF425, RAP1A, TGFB1I1, CCDC148, DEPDC1B, DPP10, SLC2A9, TRIM4, SLC24A4, CD274, NARS2, ABHD12, PDCD1LG2, SPTBN5, CD38, CIROZ, SEPTIN1, DAB1, RAET1L, CYP21A2, CD151, VPS13A, GFRAL, GSDMD, PKP1, PRPH, MASTL, FTO, ZNF331, CTSH, BAIAP2, PRH1, ITGA7, ACE, LRFN5, ERC2, CETN1, SMARCB1, CMTM7, SIRT3, SPPL2A, RAB29, CNGA1, ART3, NKTR, PDE11A, ZNF79, DLEU7, ELAC2, DND1, INTS1, CAPG, AFAP1, PCDHA13, ADHFE1, ANO5, CLUL1, GNLY, PCDHA4, SLC25A24, RGR, ZNF667, LRRC2, CAT, SEC61G, TOR1B, LCT, SYNPR, XRN2, ARHGEF7, ANKRD1, RABEP1, ZNF596, SH2D6, SYNE2, PIK3IP1, ROR2, LRRC8B, SPATA22, TPGS2, TEKT3, HLA-DRA, CRIPTO, WDR41, AKIP1, FZD8, CROCC, FAM221A, RPN1, C1QTNF4, TRIOBP, SF3A2, ATP6V1E1, ENTPD4, DPH3, SEPTIN12, ARHGAP27, NUP62, SOCS5, RCVRN, FADS3, CA12, PPARG, PDCD4, RRH, GLIS3, GRINA, FADS1, DHFR, BID, WDR5B, INKA2, DDX59, BMPER, CENPQ, CHN1, WDR55, OR14A16, ZNF365, QRSL1, TIMM10, FLT1, INCENP, RPUSD4, FBXO15, XRCC1, CENPO, TCF7L1, CD34, ATXN3, RAB6C, MICAL1, ABI3BP, LTBP4, KIF12, NIBAN2, CDK5RAP3, NRCAM, GJA5, NINJ1, PTER, NUP85, AFAP1L1, AIFM2, SAXO2, SYPL1, ARMH4, ADAMTS15, SEMA6D, NAGS, SLC27A6, MAPK13, CKLF, ZNF626, QPRT, CRIPT, LY6G5C, WLS, OC90, NRDE2, INPP5F, KRT17, ASB5, FAM117A, BAG5, PHYH, SCN11A, EFHB, SMAD9, MRNIP, CEP128, MC4R, CEP250, MIPOL1, ECE2, CAVIN3, CALML4, COL5A3, WDR49, ZGPAT, GSTT2, GNB5, ADRA1A, NMBR, TSKU, VAV3, MEF2C, HBQ1, METTL27, ABCA7, H4C6, C1orf141, HPR, TSEN2, SLC44A3, MCFD2, ALG11, MSRA, OBP2A, HRC, ELP5, UNC5A, ACBD5, MRPL43, HLA-DOB, ACTN3, SCAPER, COL5A2, SPPL2C, L3HYPDH, GABRG3, GPR137B, IL16, RRM2B, TAS2R5, TRIM55, OR7D2, ENPP5, ATP5MC2, EN1, ADCY3, ACOT11, GBP3, NLRP2, SNCB, TMCC1, EXOSC6, SRRD, MERTK, CFAP20, CRHR1, TSPAN10, CYB561, FBN2, SLC25A26, DDIAS, TTC14, POLR1D, SEPTIN4, KCNAB1, ANKK1, GNB1L, OR1F1, ZNF548, PLXDC1, RPL13, DRC9, OAS1, KLRC1, OR7A5, MKKS, KAT8, PRIM1, NAPB, LXN, DTD1, ZKSCAN1, RSPH3, LONP1, RTN4RL2, CABYR, ROR1, LEPROT, SETD3, E2F7, PEAK3, SLC16A5, IL33R, KDELR3, TMEM26, PEPD, CPNE5, ZSCAN31, GRHL2, HSD17B13, MICA, PIGF, ICAM3, CCDC117, EXOC2, MED20, COLEC11, SNTG1, SPRR2G, MBD3L2, WARS2, CHRNA9, RUNX2, IL17RA, PMFBP1, ZNF257, SHD, IL18R1, RBMS1, TMEM132E, FARSB, SLC8A3, DCP2, GSTO2, CD68, TSPOAP1, CACNA1E, SUDS3, EFCAB13, VPREB3, MAPK10, CENATAC, PCDHA3, TULP4, SLC38A7, TMBIM4, MCM6, CMTM1, STEAP2, BRI3BP, RAVER2, DDX6, PHTF2, CD52, NMRK1, AKR7A3, TMOD1, TTC39C, DEFB134, IRF5, TCF19, PAPPA, WFDC2, TC2N, PCDHA8, PPIL6, AKTIP, ASRGL1, IKZF3, RARRES1, TNFRSF19, ARHGEF12, UST, BCAM, SLC2A8, CR1, GAL, PGP, DLG4, CNTN2, MED24, CCL27, CLDN7, NUP210, CPVL, NET1, CHRM5, NBL1, PGGT1B, TTC21B, POLI, GPR4, TNFRSF18, KCNIP4, PRR4, IQCE, TPD52L2, FRS2, ABLIM3, GTF2A1, HFE, DARS1, FREM2, DNALI1, C1QTNF6, IKZF1, INPP5E, DCT, KLRC2, TPD52L1, C17orf75, RAB3IP, INTS14, GPR155, ADAMTSL3, LRRC61, FEZ2, TMUB2, DCLRE1B, ARL14EP, L1TD1, CARD9, UTS2, HLA-C, YTHDC2, TBC1D7, SLA, EEF1AKMT1, ENO3, ITPRID1, NUDT6, TAFA2, MCMBP, FCRLB, GLUL, FRMD6, MMAB, SRGAP1, SYS1, XKR9, EVI2A
Column: pgen.1002707.s001.xls-SupplementaryTableS21-Symbol

Genes (301): CACNA1E, IRF5, KLRC2, ICAM3, WARS2, HPCAL1, INCENP, SOCS5, C18orf54, CEP128, NEDD8, SPATA22, CFAP20, SIAH1, TAP2, RCVRN, SCAPER, CD274, IQCE, CENPM, SIRT6, TBC1D7, COMMD2, ZNF331, NET1, KDELR3, SNTG1, SYNGR1, RPL14, ASB5, EXOC2, TMUB2, ACOT11, ALG11, NARS2, RGMB, STEAP2, GLIS1, PEPD, DCT, CA12, GBP7, MME, VIP, KLRC1, HLA-C, TMOD1, CALML4, CYB561, PCDHA8, FBXO15, ENO3, ACTN3, AGPAT1, NUDT6, NAGS, CASP7, MOB3B, PCDHA3, TCF19, PPIL6, XKR9, CERS3, CREB3L3, SOD3, TMCC1, SLC38A7, EPS8L1, ZNF257, ZNF667, ADRA1A, GGCT, MED24, DHFR, CLUL1, POU5F1, CENATAC, HLA-DQB1, GNLY, KLRC3, ME1, SYS1, TNFRSF18, PRR4, PILRB, DDX59, OOSP2, C1QTNF4, SEPTIN4, GRINA, GAL, MED20, SLC29A4, GTF2A1L, CYP21A2, OR14A16, VAV3, AGT, B3GLCT, HEATR3, MAT1A, CNKSR1, TRIOBP, GNB5, RAP1A, HLA-DOB, PKP1, DBX2, MCFD2, ZNF160, CLDN7, SNCB, ZNF596, PRH1, SF3A2, VSX1, GSTO2, NPY2R, PCDHA10, FAM221A, ATP5MC2, TNFRSF19, SLC24A4, SLCO1C1, DEFB134, ZNF354C, PAPPA, C17orf75, TPD52L2, MYO15A, RRH, RBMS1, OAS1, FZD8, KCNH1, TPGS2, AKAP10, HPR, CABCOCO1, CPT1A, ERN1, WLS, WDR41, ART3, TTC39C, TC2N, ZSCAN31, HFE, FEZ2, MAPT, AMH, ABLIM3, ZNF626, KRTAP5-9, PTPN22, SAXO2, SLA, ZNF365, COL5A3, H4C3, CARHSP1, TRIM4, GNB1L, CHN1, PTER, OR6K6, TTC21B, ASRGL1, CHRNA2, MACROD2, SEPTIN12, SPTBN5, NUP210, RRM2B, MRNIP, ANO5, DPH7, ADA2, INPP5F, HTR3D, DLG4, ACBD5, XRCC1, TPD52L1, DLEU7, ERC2, SMARCB1, PHTF2, OR7D2, BID, PGP, KCNAB1, SLC39A11, XRN2, APCDD1L, ABHD12, ACE, POLR1H, NINJ1, MMAB, N4BP1, SCAMP4, BCAM, NLRP2, SYNE2, CNGA1, CTRB2, KRT17, ZNF544, PLCL1, CCDC117, C3orf52, GSTT2, FBN2, NMRK1, GNA15, L3HYPDH, TMEM25, FRMD6, VSIG8, CPVL, WDR55, TLNRD1, TAFA2, COL5A2, CRHR1, CD6, WFDC2, TOR1B, PRIM1, PGGT1B, EVI2A, HLA-DRA, METTL27, RPL13, VPREB3, VPS8, ANKRD1, H4C6, GABRG3, NUP85, SEMA6D, DDX6, SMAD9, PIGF, SH2D6, CCDC148, SPRR2G, ADCY3, CD38, TEKT3, LPAR1, FTSJ3, VPS13A, TMEM26, ZNF284, TLL2, TIMM10, EFCAB13, PCDHA9, ITPRID1, LRRC61, CEP68, GBP3, SRGAP1, QRSL1, SNX31, HAND2, HLA-DRB5, ZBED4, KIF25, NAPB, MICA, CABYR, TMBIM4, TSPOAP1, INTS14, INPP5E, EFHB, TFPI, BAG5, DNALI1, DCLRE1B, CIROZ, EEF1AKMT1, SEC61G, RARRES1, CYP2D7, C1orf141, KLRG1, DDIAS, CD151, ESCO2, TRIM63, PPP1R1C, CYP2D6, RAB3IP, PRKAR1A, SLC25A24, CD68, EXOC3
Column: pgen.1002707.s001.xls-SupplementaryTableS22-Symbol

Genes (277): IL16, NOS1AP, LRRC2, CERS3, CASP7, NUP85, TRIM55, MRNIP, GABRG3, COL5A3, PRH1, AKAP10, ACBD5, DBX2, ICAM3, MED24, MYO15A, SLCO1C1, GNLY, IL33R, TAOK2, EVI2A, BAG5, BIN1, PNMA2, SPPL2C, IRF5, TSEN2, GSDMD, SLA, WHRN, N4BP1, PEAK3, ASB5, RRM2B, TNFRSF19, VAV3, CYP21A2, PKP1, CLCA4, INKA2, MMP11, PCDHA8, GGCT, TTC14, CD151, ADA2, SH2D6, CLUL1, NINJ1, OAS1, ADHFE1, ANKRD1, HLA-DRA, FTO, GAL, FBN2, TULP4, HEATR3, CEP250, TSPAN4, EFHB, RAVER2, SEC24B, C1QTNF4, RARRES1, TC2N, WLS, FNDC1, FEZ2, DDX6, PHYH, ADAMTSL3, TGFB1I1, MBD3L2, TDP2, TAFA2, DHRS1, L1TD1, AMH, PDCD1LG2, GSTT2, COMMD2, WDR55, CABYR, CD6, CYP2D6, ATP5MC2, PGCKA1, CPT1A, MAPT, ZNF257, DCP2, CD52, RTN4RL2, FRMD6, SYNPR, METTL27, NLRP2, ANKK1, GSTO2, WDR33, SPRR2G, SEPTIN12, B3GLCT, AFAP1, LEMD3, SLC25A24, SPRR2F, LEPROT, CD274, WDR49, CRHR1, CLU, H4C6, ENTPD4, INTS1, INCENP, SLC43A1, SF3A2, TOR1B, ZSCAN31, MTRR, ALG11, ASRGL1, HLA-DRB5, RGR, TTC39C, HFE, CDCP1, ARMH4, LYRM4, GBP3, WARS2, ATP6V1E1, FADS3, CENPM, EPS8L1, TRIM4, DNALI1, HAND2, CHRM5, EFNA1, SYS1, CIROZ, CACNB2, PADI4, LTBP4, ARHGAP9, HPCAL1, CCDC117, TMEM25, TPD52L2, AGT, ZNF667, DLG4, OR7D2, PLXDC1, HLA-DOB, EXOC3, CD68, ADCY4, CHN1, DND1, SLC44A3, GBP7, ROBO3, TSPOAP1, SPTBN5, CENATAC, TAP2, GAA, MICA, WFDC2, TSPAN10, INPP5E, SLC43A3, DLEU7, SLC24A4, ASB16, NEDD8, HTR3D, KLF12, XRN2, MEF2C, TMEM132E, TREM2, NMRK1, SEC61G, C3orf52, ZNF626, ANKRD16, TBC1D7, KLRC1, CA12, OR14A16, ZNF79, SIRT6, FBXO15, SPPL2A, RPL14, TPGS2, SLC29A4, ART3, TMUB2, SLC38A1, SRGAP1, UTS2, ZNF160, HLA-DQB1, PCDHA9, XKR9, NPY2R, INTS14, GPR4, L3HYPDH, TAS2R5, ENO3, GNA15, HRC, VPS13A, PEPD, HLA-C, KRT17, WDR41, COMP, TPD52L1, SDCBP2, TMCC1, FTSJ3, QRSL1, YTHDC2, PRKAR1A, CALML4, PPP1R1C, SLC2A8, TIMM10, RGMB, SIRT3, IL18R1, PILRB, ATXN3, CYP2D7, LRRC61, WBP2NL, ZNF284, TEKT3, SAXO2, CENPQ, H4C3, KCNAB1, VSX1, RFESD, GJA5, PPIL6, CHRNA2, CLDN7, GRINA, GNB5, TLNRD1, FREM2, SEPTIN4, KLRC2, SMAD9, CASP5, VPS13B, STEAP2, CRIPT, WNT8A, ZNF544, ARHGEF7, C17orf75, BCAM, DPP10, ZNF354C, IKZF3, PCDHA10
Column: pgen.1002707.s001.xls-SupplementaryTableS23-Symbol

Genes (467): KRTAP5-9, SERPINB6, SNX5, TIMM10, ZNF544, ANKK1, XRCC1, ESCO2, HFE, PDCD2, DBX2, SDHB, OR52H1, FEM1C, GGCT, INPP5F, WDR93, EFHB, VPS13B, NEK5, MICA, CD151, CYSTM1, PTER, CASP7, GCK, GBP3, COL15A1, HDAC3, SLC26A4, OR52N1, SLFN13, WBP2NL, STK31, ECHDC3, MED24, PEPD, GJA5, PGP, PPIL6, TRAPPC4, GSTT2, OC90, RAP1A, OR7A5, MBD3L2, IL18R1, SBNO1, POU5F1, OSGIN2, SPRR2G, C1QTNF6, KLRC1, SLCO1C1, INCENP, CFAP95, HLA-DRA, EPS8L1, RETSAT, PDCD1LG2, APP, MRPL1, KLRC2, SMIM19, SUDS3, SPRYD4, HLA-DQB1, RAB6C, XRN2, TRIM22, PTPN22, ABLIM3, CPT1A, NGFR, TRIM59, CDKN2A, ADAMTS18, ATP5MC2, ERCC8, NPY2R, PRKAR1A, TMEM45A, AGTPBP1, WDR55, RCVRN, VAPA, TTC21B, KLRC4, ZNF214, TPGS2, HPCAL1, B3GLCT, AMH, COL5A3, AQP7, MRPL43, HLA-C, ENPP6, ZNF331, ZNF626, FBN2, SLC2A9, CAT, RAET1L, ALS2, LYRM4, VPS13A, SLC39A2, TAP2, NAPB, ZNF404, IFT46, ACBD5, EXOC3, PIGF, ZNF714, CLU, TRIM5, LOX, MIGA1, UROS, GTF2A1, RGMB, OVCA2, KCTD5, NEDD8, MTRR, KDELR3, CNGA1, INPP5E, CALML4, ATP6V1E2, SNX31, GNA15, SLA, TEX29, IKZF3, ADHFE1, CABCOCO1, IRF5, PRH1, E2F7, WNT8B, PTGR3, CYP2D7, STBD1, TOR1B, NSFL1C, FRMD6, SRA1, BHMT, GSTO2, PSMB9, UBE2L3, ARHGEF7, HLA-DOB, CYP21A2, ANGPTL6, PDE1A, H1-6, ALG11, NUP85, VAV3, TCFL5, HAS1, EEF1AKMT2, DDIAS, MCC, CLHC1, SHMT1, COMMD2, TECTB, ZNF774, ACOT11, CD68, ADA2, LIN52, CHRM5, OR7D2, SHISA4, CCT5, POLI, POLR2L, KIF25, SLC12A3, SPRTN, RUNX2, CENPM, DNTTIP2, WARS2, SMARCB1, TSLP, CRHBP, WDR49, LHPP, TNFRSF18, PCDHA9, DHRS12, KLRG1, CMTM1, TC2N, CARHSP1, SPG7, LRRC46, CAMKK1, KLRC3, PDCD4, PCDHA10, PKIB, OAS3, WDR5B, VSX1, CWC25, HSD17B13, GEN1, C4orf33, METTL27, DDX6, ZNF425, PGM2, PADI4, CAVIN3, IRAG1, IL33R, AEBP1, NAGS, SNRPC, MSH3, NARS2, WDR27, SLC25A24, CDKN2B, TTC14, SLC2A8, IYD, BRD3, MAT1A, TBX1, PGGT1B, POLR1H, SIRPD, OXTR, MFGE8, NLRP2, H1-3, ICAM3, ZNF284, CKLF, HTR3D, FBLN7, GPATCH1, IFT88, CRIPTO, AKR1C1, PILRB, TAS2R5, GGTA1, MRNIP, XKR9, LY6D, CENATAC, CEP128, POLR1D, N4BP1, WAC, CPVL, AGTRAP, FLT1, INTS14, PDIA4, L3HYPDH, TNFRSF19, ARG1, TPD52L2, TLNRD1, MMAB, SPRR2F, SOCS5, DIAPH3, CD52, C17orf75, PHYH, PTCHD4, NMRK1, C4A, RARRES1, EFCAB13, SIRT6, TAFA2, LACTB2, DSC1, ABHD12, CD34, OOSP2, SLFN11, IKZF1, GAA, PKP1, IFT38, THBS3, METTL21C, ATXN3, QRSL1, SIRPB1, RPUSD4, MCOLN2, SPATA7, GAL, SLC35D3, SPTBN5, ZNF160, C1orf141, METTL21A, BCAM, SF3A2, TMCC1, TAGLN, MXRA7, COLEC11, L3MBTL2, H4C3, FKTN, CA12, WFDC2, SLC9C1, GNGT2, CLUL1, SNX19, RHPN2, RNASEH2B, PRIMA1, ELP5, TEKT3, CLDN7, YDJC, SPNS3, ANKRD1, NOL6, CKAP2, HSPA4, AK2, ZNF667, BAG5, INO80E, DLG4, KCNAB1, ZNF257, OR4E2, GABRB2, MAPT, ITIH5, SAXO2, AGMO, FREM2, OAS1, TRIM63, DNALI1, ST8SIA1, ERAP1, DECR2, ANKRD26, SLC29A4, HLA-DRB5, ARID3C, RREB1, MEOX1, PMM2, WLS, SPRED2, ZNF354C, MAPKBP1, TPD52L1, RTP1, WFDC6, KRT9, CNKSR1, ACAP1, CCL27, TRIOBP, DCP2, GPR4, SEC61G, CCDC50, PEX5, WWOX, OCEL1, GCAT, MCFD2, PCDHA8, GNB5, SH2D6, HPR, SNX11, PRIM1, TRIM4, SEPTIN1, WDR41, CEP68, MCM6, ANKEF1, SPMIP5, ARMH4, H4C6, SEPTIN4, XPO6, GP6, CRIPT, ANKRD16, GPR155, GNB1L, WDR33, CD6, EVI2A, DMAC2L, IL13, RPL14, ACTN3, TMEM25, CD38, EXOC2, CCN4, NDUFA7, CYB561, ENTPD4, OR14A16, PCDHA13, CCDC117, CR1, LRRC2, COX11, RABEP1, CDRT4, DHRS1, MYO15A, ZNF304, HHIPL1, LRPPRC, AK3, ZNF365, NUDT6, AKAP10, CTSH, SYS1, KRI1, GRINA, RRM2B, ZNF596, ANXA11, SCRN2, PCDHA7, CENPQ, PPAN-P2RY11, DHFR, PDZK1IP1, GNLY, DDX59, FGL1, LINS1, VPREB3, PBK, CFAP20, TMUB2, FBXO44, PLXDC1, RMI2, USP53, CERS3
Column: pgen.1002707.s001.xls-SupplementaryTableS24-Symbol

Genes (282): DCP2, L3HYPDH, SNX31, TAP2, GNB5, NLRP2, CDKN2A, ALS2, ANKRD16, IRF5, WWOX, SCRN1, VPREB3, SIRPD, NARS2, CABCOCO1, SLC26A4, OAS1, HPR, L3MBTL2, TRIM63, KLRC3, RRM2B, SEPTIN1, GSTT2, SLC25A24, ZNF331, MAPT, HPCAL1, CRIPTO, C4orf33, CLDN7, WARS2, KLRC1, CALML4, FRMD6, CD68, STK31, SAXO2, ADA2, NAGS, OOSP2, GAA, RREB1, OAS3, ZNF667, MICA, CEP128, GRINA, FKTN, H1-6, MCOLN2, WDR55, SMIM19, TFPI, VAV3, PRKAR1A, HLA-DRA, SBNO1, NPY2R, PCDHA10, EVI2A, ZNF284, TPGS2, TRIM22, WBP2NL, CENPQ, SH2D6, KLRG1, NMRK1, ABLIM3, PEX5, GBP3, E2F7, RABEP1, XKR9, IRAG1, TRIM4, GTF2A1, MRPL47, CERS3, TMEM25, HTR3D, HLA-DQB1, MMAB, SOCS5, ZNF626, DHRS12, IQCE, ICAM3, C1QTNF6, PGGT1B, B3GLCT, COLEC11, OC90, ANGPTL6, CNGA1, CFAP95, N4BP1, HBS1L, ZNF160, EXOC3, PDCD1LG2, TC2N, GTPBP8, MRPL43, POLR2L, ASB5, OR14A16, HAS1, DECR2, ADAMTS18, TNFRSF18, DNALI1, INPP5E, HFE, NECTIN2, SYS1, SPATA7, CPT1A, BCAM, ARHGEF7, IKZF3, ATXN3, SIRPB1, VPS13B, COMMD2, CENATAC, MED24, IKZF1, ELP5, EEF1AKMT2, SPRR2F, POLI, NEDD8, HLA-C, GSTO2, CCDC117, LY6G5C, VSX1, HLA-DOB, SLC2A8, DAGLA, PILRB, CD52, SLC2A9, INCENP, WDR41, CDRT4, CD6, SLC9C1, ESCO2, ZNF365, METTL27, TECTB, MOGAT2, SNX11, PCDHA9, C1orf141, METTL21C, ACBD5, H4C6, RNASEH2B, CDKL1, CLUL1, WLS, IYD, GPR155, ALG11, IL33R, PLXDC1, VPS13A, ZNF544, INTS14, WNT8B, TNFRSF19, MAT1A, EFHB, SLA, SPRR2G, RPL14, DSC1, SF3A2, PKIB, EXOSC6, TTC21B, ATP5MC2, H4C3, ITIH5, GPER1, ECHDC3, ARMH4, CWC25, COMP, SEPTIN4, TMCC1, UROS, PBK, SDHB, IL18R1, ABHD12, ANXA11, CA12, DBX2, DHFR, ANKRD1, C17orf75, POLR1D, TAGLN, CNKSR1, TPD52L2, RAP1A, PDCD4, CYP21A2, TRIM35, MYH13, GP6, DLG4, MBD3L2, RUNX2, MRNIP, KRTAP5-9, GJA5, PRIM1, TTC14, R3HDM1, XRN2, PKP4, STX2, SIRT6, POU5F1, SPRYD4, HSPA4, MXRA7, GPATCH1, TMUB2, CFAP20, TAFA2, FBN2, NUP85, SLCO1C1, HLA-DRB5, MPP4, CCDC50, ZNF257, GNLY, CDKN2B, RGMB, SHMT1, CR1, OR7D2, CRIPT, MEOX1, KLRC2, CASP7, TLNRD1, TIMM10, DDX59, OR4E2, ZNF354C, FTSJ3, AQP7, SEC61G, TEKT3, PHYH, GGTA1, LY6D, FREM2, CMTM1, AMH, PDZK1IP1, PCDHA13, WDR1, GPR146, PGP, SHBG, CYP2D7, ZNF596, CENPM, PKP1, TPD52L1, NDUFB1
Column: pgen.1002707.s001.xls-SupplementaryTableS25-Symbol

Genes (249): WDR41, RRM2B, NLRP2, PRH1, RABEP1, PLXDC1, HHIPL1, XPO6, DGUOK, NMRK1, SDC2, TLCD4, BACH2, ICAM3, PHYH, CPVL, CHRM5, HLA-DRB5, C4orf33, POLR1H, GGTA1, HDAC3, CNGA1, C3orf52, DSC1, TMEM25, PKP1, TAP2, GPR4, GRINA, WDR5B, KLHL3, VPREB3, DDX59, PGGT1B, C1orf141, CENPM, GABRB2, SLC2A9, ARHGEF7, RGMB, DHRS12, LAMB4, VAV3, HLA-DRA, ZNF714, GBP3, UBE2L3, SIRPB1, APP, METTL21C, ANKK1, ZNF160, CYP2D7, ADAMTS18, ADHFE1, WDR33, HLA-C, CR1, TPD52L2, MIGA1, LEMD3, DECR2, TMUB2, MTRR, TEKT3, VPS13B, CD6, PTER, C17orf75, TMCC1, TRIM63, GNLY, NUP85, FREM2, CCDC117, OAS1, MAT1A, ARMH4, HYDIN, METTL21A, PMM2, L3HYPDH, SPRR2G, WDR49, SPNS3, SNX31, WDR55, TAGLN, CRHBP, SNX11, PCDHA13, PILRB, SMARCB1, TPD52L1, ZNF284, MMAB, CHIA, CD52, NT5C, CKLF, B3GLCT, ANKRD16, TNFRSF19, EXOC3, ZNF667, SPRED2, TTN, CPT1A, WLS, SART3, DHFR, SEC61G, FLT1, SUDS3, SLC25A24, OC90, CFAP95, PCDHA8, MRPL43, IL18R1, MYO15A, CERS3, GJA5, STK31, PTPRD, ERBIN, HLA-DOB, TIMM10, ACBD5, SEPTIN1, DNTTIP2, GTF2A1, CR2, IRF5, SOCS5, ZNF257, NPY2R, SNX19, CLDN7, SIRT6, CTNNA2, MCMBP, SPRYD4, KLRC3, CCT5, CRIPT, RBM23, GEN1, ENPP6, PLEK, SLC12A3, TRIM4, KLRC2, FRMD6, PTCHD4, ZNF425, SEPTIN4, TRAF6, MCFD2, HLA-DQB1, TAFA2, TAS2R5, INCENP, CASP7, SPMIP5, OR7D2, TPGS2, PGM2, USP53, ALG11, LACTB2, GCAT, GAA, SLA, DBX2, WDR93, COMMD2, SYS1, DLG4, CENATAC, SIRPD, MAPT, HFE, ZNF354C, KLRC4, SLFN13, TC2N, BHMT, ZNF404, MFGE8, MRNIP, PRKAR1A, VPS13A, EVI2A, ATXN3, MICA, ZNF596, CRIPTO, GNB5, NEDD8, CCL23, CYB561, RAP1A, GP6, ZNF544, YPEL4, H4C3, SF3A2, DCDC2, IL33R, WARS2, RCVRN, RPL14, VAPA, INPP5E, EXOC2, ZNF365, MED24, XKR9, TMEM45A, NAGS, DHRS1, GSTT2, CMTM1, METTL27, TRIOBP, SPRTN, IKZF3, VSX1, TLNRD1, CD68, KRTAP5-9, SPIB, ABCC3, MCOLN2, FBLN7, HPCAL1, SLC2A8, SAXO2, ZNF626, HSD17B13, N4BP1, GGCT, INTS14, SRA1, TNFRSF18, EFHB, XRN2
Column: pgen.1002707.s001.xls-SupplementaryTableS26-Symbol

Genes (37): NANP, DDX11, PEX6, ZNF544, ZHX2, SF3A1, TIMM10, GPR4, EXOC3, CPVL, TAS2R43, PTER, MAD2L1BP, ZSCAN29, HFE, MAPT, ATP5MC2, PLPP4, LEMD3, POFUT2, CLCNKA, N4BP1, H4C3, PILRB, GPR107, IRF5, ALDH3A2, SIRAL2, EVI2A, TMEM25, MTRR, MED24, THG1L, UPK1A, PHF11, EEF1G, BRWD1
Column: pgen.1002707.pdf-0-SYMBOL

Genes (40): ZHX2, MTRR, MAPT, ZNF544, DDX11, NANP, TIMM10, CLCNKA, ATP5MC2, CPVL, HFE, LEMD3, PLPP4, TAS2R43, THG1L, SIRAL2, POLE, MED24, EEF1G, ZSCAN29, GPR107, IRF5, N4BP1, EVI2A, GPR4, ALDH3A2, PHF11, EXOC3, MAD2L1BP, PILRB, UPK1A, TMEM25, POFUT2, H4C3, SF3A1, MFF, BRWD1, RPS26, PTER, PEX6
Column: pgen.1002707.pdf-1-Unnamed_1

Genes (37): PHF11, UPK1A, THG1L, MAPT, LEMD3, IRF5, ZHX2, ZSCAN29, CLCNKA, N4BP1, CPVL, MED24, DDX11, SF3A1, GPR4, EEF1G, MTRR, PTER, BORCS7, PILRB, ZNF544, MFF, PLPP4, RPS26, EXOC3, GPR107, TIMM10, EVI2A, POFUT2, H4C3, PEX6, PRIM2, ATP5MC2, SIRAL2, POLE, ALDH3A2, NANP
Column: pgen.1002707.pdf-2-Unnamed_3

Genes (24): MMRN1, SYS1, IKZF1, IL33R, OPTN, IRF7, LDAH, INPP5E, ZNF544, C1QTNF4, HLA-DOB, RNF213, TBC1D7, ERAP1, CCDC88B, ZSCAN29, IRF5, BMP4, HFE, RPS26, IL18R1, MAPT, UNC45A, CPVL
Column: pgen.1002707.pdf-3-SYMBOL

Genes (20): HLA-F, TGM5, MAPT, BMP4, HLA-DQA2, CPVL, ZNF544, PRC1, RPS6KA4, CARD9, IKZF1, MMRN1, OPTN, LDAH, MTCH2, IRF5, RNF213, HLA-A, ERAP1, SDC4
Column: pgen.1002707.pdf-3-Reported_Gene_s

Paper: PMC3369937 (part 2 of 2)
